Paper: PMC10598909
Source: Rummagene, which extracts columns of genes from supplementary tables. Genes are given as human symbols even where the study used another organism, and not in the table's order.

Column: 12014_2023_Article_9432.nxml--Gene_name
Caption: compared its MS/MS spectra with experimental spectra from our MRM analysis. In this study, 3**2**  Selected 20 proteins and MRM transition(C vs G4)ATP2B4ATP5MECCT3DNMT1FKBP2GLRX5IDH3AJAM2LDHAPCMT1PLEKHG3PRDX6SLC44A2TACC3TINAGL1TKTTOMM34UACAUBA1YWHAE
Genes (20): ATP5ME, TACC3, JAM2, UACA, PCMT1, TINAGL1, IDH3A, YWHAE, PLEKHG3, CCT3, TOMM34, UBA1, SLC44A2, DNMT1, LDHA, PRDX6, GLRX5, TKT, FKBP2, ATP2B4

Column: 12014_2023_9432_MOESM1_ESM.xlsx-Supplementray_table_S3-Unnamed_2
Caption: of Seoul National University Hospital. The mean age of controls and patients was 47.7 (3**1**)  Additional file 1: Table S1. Clinical sample information used in this study. Table S2. List of total identified proteins. Table S3. List of all quantifiable proteins
Genes (473): CFL2, NID1, SNRPF, GSTCD, EIF5, CLMP, PLOD1, PCMT1, SLC25A1, ZFYVE1, FKBP2, CDK5RAP3, FLNA, SSH1, ITPR3, CPT1A, GNG12, NPLOC4, TRIP12, LASP1, NTN4, HSPG2, COTL1, ARF1, NNT, PRRC2C, TBC1D2, ANKMY2, NAT1, DNMT1, P3H1, NUP50, TACC3, YWHAE, LPCAT1, PLD3, DDX3X, CYGB, ARPC5, AASDHPPT, CLIP2, MAP2K1, PRKCSH, EPDR1, STX6, GOT1, FERMT2, FMN2, EML1, UBA6, CD44, BRAT1, TIMM10B, GEMIN5, NANS, CTTNBP2NL, ARHGEF7, LTF, ITGAV, JAM2, BLVRA, FAH, CCN1, CNN1, ORC4, KIF11, GNG2, UTRN, ADD3, MYO1C, CCDC102A, P3H4, STAT1, PSMD11, DDX21, MRGPRF, ACAT2, PSMC1, EIF2A, PSMD12, LIMS1, INA, TRIM25, BORCS6, PPP1R14A, AIMP1, PAPSS2, BAIAP2L1, SEMA3C, CHORDC1, BAG6, S100A6, DNAJB1, ACTR3, MPRIP, MTPN, NUFIP2, TWF2, AKT1, CDK1, LDHA, SUGT1, CD9, PTPRJ, SCFD1, EFHD2, TRIOBP, FARSB, JAM3, FABP3, PGM1, CAVIN3, LDLRAP1, STX2, EPB41L2, DPH5, WARS1, RPL23, PCOLCE, CDH11, SEPTIN7, PCYOX1, NOTCH3, PRNP, COPS6, GET3, ARHGAP17, GNE, GPNMB, PCLAF, FN1, SORBS3, RTRAF, ALDH1B1, RIOX2, GCC1, CCT3, LRSAM1, RPL14, TIMM13, GBF1, ARHGAP29, PPL, UBA3, ITGB1, CDV3, COL8A1, PALLD, MALT1, ENG, ARHGAP10, LAMP1, ARHGAP35, ARHGEF17, CAVIN1, TMEM109, LSS, HUWE1, EIF3A, SYNPO2, SRPRA, PRDX6, CCT8, SEC23A, ISG15, ZNF598, ANXA1, ACTR1A, JPT1, THY1, COL5A2, NUDC, SASH1, CTIF, HSBP1, CFAP418, NAE1, HSPB8, GC, CD59, KRT9, MPP7, GTF2F2, SQSTM1, ELP1, SLC20A2, SHOC2, FSTL1, RFC4, XPO7, OPLAH, PFDN4, KCTD5, NSUN2, ISYNA1, TOMM34, DPYSL3, SERPINB1, NUCLEOLIN, PLCB3, TKT, GLB1, PTRHD1, KRAS, RANGAP1, COL6A3, NELFE, PAFAH1B3, CD46, DAB2IP, VCP, IDH3A, KNTC1, TIMM8A, RSU1, UPF1, NLE1, FKBP7, SLC44A2, BAG3, OGA, PARVA, CPPED1, PDIA5, LIMK1, LARP1, SEPTIN11, MKRN2, THOP1, FAM107B, WDR74, FTL, STAT6, TOM1, DSTN, SH3BGRL, GOLGB1, P3H3, PDS5B, NAA50, AFP, MPI, KLC1, IDI1, RALA, PLA2G4A, PSMD3, SNAP29, TBCA, GRB2, DOCK1, HSPE1, HINT1, CCT2, CALM2, GSPT1, TBC1D5, UBE2O, GFPT2, PEBP1, EEF1D, TGFB2, ATG5, MYOF, LHPP, BST1, EHD2, USP8, INPP5K, HSPB6, PDLIM7, BYSL, CEMIP, ATP2B4, NUCB1, TBC1D2B, MSTO1, PPP1R3D, AAMDC, EIF4H, KHSRP, SELENOM, PPIL1, PRDX2, GSR, SBDS, FTSJ3, BNIP3, GJA1, NID2, LAMC1, ALDH4A1, HMGN1, SETD3, PGD, BTBD1, CCT6A, CD99, OPTN, PTMS, TP53BP2, CRIM1, CTSL, ROCK2, C11orf96, PFKL, NAGK, CEP131, RCC1, ITGA7, UBA1, UBE3C, ZC3HAV1L, PSMG3, GOPC, DOHH, HEATR1, SDC2, GYS1, GALE, ATG12, PLEKHG3, SOAT1, TTC28, MYH14, SQOR, PTPN12, EEF1G, PTGR1, UGP2, EIF3B, FAM114A1, GTF2F1, CORO1B, MRI1, CYTH3, PFDN5, DNAJA2, STK38L, CAP1, PPP1R12A, THOC1, UMPS, CRYBG1, NARS1, PPP1R10, AGA, ATP6V1H, ELP2, CSPG4, TPMT, MGMT, ACTN1, MAP4K5, NAA15, RALY, VPS36, VSIR, SLC7A1, DDX6, LRRC59, MAP2K3, IFT27, FDPS, FKBP10, HYPK, QPRT, PSMC2, NDUFAB1, TAGLN, PSMC4, HEXB, WASL, PSMD1, LARS1, ZW10, HMGB1, CAPZA2, PI4K2A, TJP1, TINAGL1, RRAS, ZWILCH, DNAJC2, EGLN1, SLC29A1, STARD13, PON2, CUL4A, ACTB, SNX33, ILK, ATP6V1A, WDR1, DHX29, GAS7, SDSL, AKT3, ABCB6, RPS23, ATP7A, RPS6KA3, GDI1, AP2A1, ERI1, MANF, VCL, ATP5ME, KIFBP, GGH, DCN, ASS1, MLLT11, EEF1B2, CCN2, PSME1, CAV2, CTSA, PCM1, BZW1, UACA, PAICS, HSPH1, PIR, GRB10, RND3, HPS3, CDH13, NR2F2, USP24, COL18A1, ADAMTS1, ITIH4, XPO5, GNA11, UGDH, TBC1D17, EIF5B, CRTAP, GLRX5, TXNL1, DFFA, CCDC9B, CUX1, S100A4, LAMB2, PDLIM5, AFAP1L2, WDFY1, NFIC, RTCB, SHTN1, ESYT2, CORO1C, H1-0, NCK2, LSM2, CALHM5, FARSA, P4HA1, FHIP2A, HSPD1, SYNJ2, IKBIP, CACNA2D1, PBXIP1, KPNB1, CDC42EP1, CCT7, PLEKHO2, ALDH7A1, TSLIG3A, LRWD1
